Gene lists read by software from the paper's tables and supplementary files (Rummagene). Names were converted to human gene symbols, whatever the organism studied; row order is not kept.

Genes (20): ANTXR2, COL12A1, COL4A1, COL4A2, DCBLD2, FLRT2, GALNT6, GBP5, HSPA2, KRT75, LTBP1, LTBP2, MICAL2, NT5E, PDPN, PLAU, PLEK2, PXDN, TGFBI, TIMP3
Column: pone.0276990.s001.docx-0-Genes; pone.0276990.s001.docx-0-Gene_symbol
Caption: 20 up-regulated genes and top 20 down-regulated genes are presented in Table 3 and **S1 Table**  Top 20 down-regulated expressed genes between complete response and non-complete response groups by RNA-seq.(DOCX)  Click here for additional data file

Paper: PMC9632826
